Paper: PMC9226226
Source: Rummagene, which extracts columns of genes from supplementary tables. Genes are given as human symbols even where the study used another organism, and not in the table's order.

Column: 13238_2021_872_MOESM5_ESM.xlsx-WS_hMSCs-Table_S4_Differentially_expressed_genes_in_GA-treated_WS_hMSCs_compared_to_vehicle_control
Caption: Supplementary file5 (XLSX 276 kb)
Genes (1218): DSP, MBP, STX1A, PXDN, PLAUR, PRRT2, RAB9A, SYNE2, TXN, TET1, PBX1, AKAP5, YIPF1, NACAD, NEK9, PPARA, EFS, PIGU, LYST, TRERF1, IGFBP5, GOLGA3, SH3TC2, TOP2A, SH2B3, KSR1, GLI1, MTMR4, AJUBA, C5orf46, DBF4B, MYBL2, KIF13B, RIPOR2, OLFML1, FOXS1, STC1, TUBB2B, PCDHGC3, GTSE1, KLHL24, ATG4A, TNS2, GLIS2, MYEOV, CYP1B1, CCSAP, TIGD1, SNX6, MID1, FBXL17, AURKB, FANCA, GABRA5, DRP2, MXD3, ZBTB40, PAPPA, CCDC68, SSU72, WDR81, MVB12B, VIPR1, STK33, BCL9L, PRPF40B, TACC3, CACNA1A, ACTG2, PAG1, ZBTB39, MBD6, STK11IP, DTX3L, EIF3M, DAD1, ADAMTS12, ID2, CD44, TRIB1, RARRES1, DENND2B, NFASC, EEPD1, PIEZO2, PSD, KRTAP4-9, FHOD3, TTC28, MGST1, MMP1, H6PD, MTHFR, ATXN2L, KBTBD6, PCDHGB4, REV3L, GRIA3, ARSI, DEPDC1, MLXIP, DYNLT3, NOTCH1, ATP8B1, ARPC2, KRTAP4-7, CREB5, ANOS1, IQGAP3, CRADD, PTPRB, NUMB, TSC22D3, HSPA12A, MYO18A, RALGAPA2, SBDS, FBN1, HERC1, UBE2E1, NCOR2, CSF1, WNT16, MTR, CD9, COL27A1, HELLS, IMP3, CROCC, SH3RF3, YLPM1, SF3A2, DUSP5, TULP4, LSM11, NPR3, EEF1A2, VANGL2, TMEM132B, CDC42, NAV2, SFXN5, ADAM12, ODC1, POLR3C, TNRC18, ZFHX4, CXCL1, ANK3, PHF24, HECTD4, MXRA8, BLZF1, ZNF106, CASP4, NIN, ARHGAP31, OLFML2A, CMTM7, ZFP36L2, ZNF621, FAM111A, DDI2, MYBL1, NLRX1, ABCC1, PODXL, TRPC1, NUAK1, RERE, NHLRC3, LAMTOR3, ATP6V1E1, DCP2, ETHE1, SLC4A3, PTPRE, ANAPC13, CHD6, FBLN7, MACIR, RARB, PCNT, RPL17, IRAG1, NBEAL2, PPFIA4, TNRC6B, PROSER2, MAB21L2, TUBA3D, NCAPD2, ANKRD28, DPYSL3, JMY, THBS1, SLC27A5, CEBPD, ACYP2, PLEC, TGFBR1, INCENP, ZNG1F, ENGASE, SIK1, MRPL42, KIAA1549, CDH4, WDR27, PLXDC1, BCL3, CC2D2A, IFIT2, SEC16A, FBXL2, LAMC2, PTPRF, AHDC1, JADE1, GIPC3, CA8, BRIX1, VPS13C, ZNF780B, POLR2K, SMARCA4, CCZ1B, BTN3A1, PTGIR, CREB3L2, CLCN4, OPCML, IFITM3, ITPR3, CELSR1, KMT2A, HUWE1, MIS18A, MYOZ3, PNP, ZNF518A, GBP1, ADRB2, ZBED3, SLC6A15, KRT34, TSC22D2, ENPP1, BCL2A1, GPAM, ADAMTS10, FKBP1A, AGL, CEP295, STK3, PFDN1, MRPL15, ID4, SLC4A4, COL3A1, BCAM, ACKR3, CDCP1, PLPP4, SAT1, PLEKHG4B, SPEN, NCKAP5, THAP11, NDUFAF4, ARID1A, SRP14, TSLIG1, SKIL, SMC4, XRN1, SLCO3A1, CSGALNACT1, RIOK1, ARMCX4, H2BC12, AIMP2, WDR62, CSPG4, EPAS1, RGPD1, ASB14, EBPL, SEMA6B, YAF2, NDUFAB1, PDGFD, ANGPTL4, PTGS2, ORC1, NAV1, ZNF121, IL1R1, EIF4E, FN3K, PHC3, PRKCA, CYTL1, PEAK1, SEC11C, PTGS1, LPAR4, CXCL8, RGS5, RBM33, VAMP3, METTL9, TNC, TEP1, CALY, IDI1, SLFN11, KIF26B, STARD9, ARHGEF19, TTBK2, SULF1, TRIM62, MAK16, SERTAD4, NUMA1, UBC, CDT1, BCORL1, TTN, TFDP2, YPEL2, TRAPPC1, IRAK2, TCEA3, PURB, FMR1, SORL1, LIG1, RHOB, PRKDC, RCN3, MSMO1, KCNK3, SLC7A5, SLX9, ZNF516, ZNF395, DAAM2, ABCA1, SERPINE2, HIRIP3, HMGB2, CDKN1C, FOXK1, SLC7A14, NPTXR, PIMREG, MITF, COL16A1, LYPD6, SPANXC, SLITRK5, H2BC4, MRPL35, HCFC1, VCAN, ATP6V1D, EFEMP1, GABPB1, AFDN, CAPZA1, GLRX, DNMT3A, ADAMTS14, C14orf119, SNU13, DLG5, CHSY3, CHST14, CAND2, RGS12, ZNF785, PDE3A, ACOT7, NFIC, CHD3, SH3KBP1, USP13, TMEM108, ZNHIT1, IFT172, ATP6V0E1, NRP2, ARTN, TXNDC9, LMTK2, C10orf67, AKAP9, CD82, BDH1, WHRN, STK17A, TCTA, GXYLT2, SPTBN2, SUCLG1, CLCN5, IL17RD, GALNT2, PKD1, HTT, RFX7, SCARA3, GPHRB, PLP2, MNT, ALDH1L2, GAS1, POLR1G, RGPD5, S100A16, COL5A3, TIMM8A, ADTRP, SLC27A3, COL11A1, SLC35E4, FDFT1, FBLN1, PARVB, TCF7L1, UGGT1, NTNG1, NDUFC2, GSE1, RPS15, RPF2, AP5B1, TTC39B, PDCD1LG2, RBM18, STAC, IFITM1, KNL1, IQSEC1, PIP4K2C, FBN2, TMEM200B, MYH10, TYMS, MYLK2, EGFR, CTSZ, CAP1, HSPA8, G0S2, NIFK, PIF1, NLRC5, SP110, LRP5, SIPA1L2, FAM53B, THAP6, GAL3ST4, IGF2R, KRT80, P4HA3, AKAP13, KIF20B, MACF1, NQO1, PPP1R3C, IGF1R, NTAN1, MN1, BICRA, NDRG4, IL18BP, BPTF, ITPKB, MOB4, RPS18, ARID1B, PSD4, C1QTNF6, URB1, TRNP1, MAP2K6, UBLCP1, MFAP5, H2AC6, MAP3K7CL, TNS3, LRIG3, DHRS3, SHROOM3, RNF213, OBSL1, SCG5, NFIX, ADM2, CENPA, NOTCH3, RPL39L, PARP9, SETBP1, TLL2, PFAS, BLTP1, ADAMTS18, ANKRD36B, CBFA2T2, CETN2, CPM, ESCO2, FBRSL1, GPAT3, ERRFI1, COL7A1, EFHB, NID1, SLC37A2, QPRT, SLC1A4, NSD1, THAP1, TRIM14, DSG2, FAM234A, NYNRIN, SEPTIN5, LRP4, PTPN14, COL4A1, SARDH, CACNG8, SOX12, NHSL3, ERG28, EPSTI1, CASP8AP2, SNAI1, TUB, AEBP2, ADGRL4, CREBBP, SETD1B, FAT4, USP34, LMOD1, TNRC6C, MT2A, SKP1, COQ10B, BTN3A2, SLC25A20, PTN, QSER1, PDE7B, CACNG7, ZMIZ1, PRSS12, GDF5, LIPE, NOVA1, TRPV2, AGTR1, CLIP2, CDCA5, ARHGAP11A, XYLT1, SHANK3, PRR12, BPGM, KMT2D, NICN1, RGS4, RHOA, MATN3, PTHLH, DUSP6, CASP3, ANAPC10, H1-10, GCN1, SLC16A7, TSKU, ZDBF2, PDLIM1, PARP3, HELZ2, ERN1, EPHA5, PIKFYVE, ING2, JRK, GARIN1B, PRDM8, AGO1, FLNB, NNMT, RALB, LPAR1, EVC, ESPL1, TIAM1, DCLK1, LRRK1, PFDN4, COL4A2, SACK1D, GINS4, DCHS1, MEX3B, LCMT1, TSG101, ATM, PIDD1, BRCA2, PKNOX2, PNO1, OTUD3, PPP1R3G, EP300, PERP, CHRDL1, KLF10, TANC2, ALMS1, NLGN2, CIC, CORO2B, CKB, BABAM2, PRXL2A, EP400, GPRC5A, TNS1, FIBIN, IGFBP3, TICRR, SALL2, KRTAP1-5, NKIRAS1, POU2F1, ARNT2, KALRN, ZNF142, OPLAH, PGF, CAMKK1, NKX3-1, CXCL12, MOXD1, PCDHGA6, ACSS2, AMPD3, PER3, MTCL2, GABARAP, SARM1, SPANXD, PCBP3, ZC3HAV1, BPI, VASH1, ITGA10, DYNC1H1, DENND11, MTHFD2L, PLIN2, COL8A1, PKMYT1, ASS1, FRMD4B, FAT1, PTK7, DNASE1L1, TWIST1, AGRN, MEST, COL12A1, GDF15, SERPINB7, LITAF, HBEGF, RAVER1, NRG1, BRWD3, ITGA11, PKD1L1, TMEM156, SEMA6C, YPEL5, BOD1L1, COX16, MDN1, ASF1B, COL1A1, TET2, SOX11, TMEM38A, LCN9, PSEN1, ADAMTS15, PKIB, REEP5, TTYH3, TENM2, NRK, MEGF6, SLC7A2, COMMD6, MME, CPQ, HOMER2, ANGPT2, HEG1, ZNF594, USP24, SATB1, TIMP1, ADGRL1, ARAP3, CERS5, CCDC8, KAZALD1, UBN2, ABRACL, POLQ, GNB3, PIM1, PHC1, ROBO1, COL6A3, RPS6KA2, CENPE, MAGEB17, ITPR2, HMCN1, USP9X, TLE3, JDP2, ADCY7, SLC9A7, IGFBP2, GADD45G, RWDD3, STAM, PLAT, COL5A2, TAF7, SERPINB2, POLR2A, MKI67, NEK10, RPS26, PIEZO1, RAB27B, EEF2K, SLC40A1, HHIPL1, CYP27B1, CLSTN2, RSU1, GOT1, IGBP1, UTRN, ZFYVE26, UBE2L6, CYTH1, CMTM4, NTN4, DPH3, PPCDC, SAMD11, ZCCHC14, BDH2, CGNL1, SIK2, IQCK, KCNC4, ADAMTS6, ARRB1, MEX3A, AHNAK, MCAM, B3GALT5, COL5A1, MYH9, ABHD5, GNG5, POLR1A, SPRY1, PCNX3, BCL10, ZFAND2A, DOT1L, RBM43, SLC20A1, TOX2, CBL, POPDC3, SH2D5, HNRNPD, RRBP1, SMG1, IFIT1, CD248, EIF4G1, SDC3, C1RL, TCP11, GOLGB1, RBPMS2, ZNF513, SLC6A9, ZNF608, ABTB3, PMAIP1, FXN, KIF11, ZNF469, N4BP2, UBN1, GNAO1, HCFC1R1, CIT, PARP14, SC5D, GOLIM4, GDF6, CAD, HUS1, CHCHD4, MSX2, SMC1A, RAB11A, UBE2N, SEMA5A, GTF2A2, LPXN, CNOT12, MICAL3, ULBP2, ATP7B, SPINT1, CACNA1C, FRMPD4, SULT1C4, ZBTB37, FASN, LMNB2, SHROOM4, OSR1, ARL10, FAM43A, ZNF618, NDN, PGAP1, TRIML2, KIF18A, LAMA5, DDX10, TCN2, DENND5B, TIPE1, CLIC4, PABPN1, EMP2, ANXA1, EMP1, AKAP6, CYSTM1, CEP250, MYCBP2, TENM4, TMEM179B, KCND1, HERC2, CCDC71L, ID1, PPP6C, NBEAL1, FOXM1, SPECC1, CHST11, PPP1R7, LRP1, SYNE3, TMSB15A, MOK, FLNA, FARSB, RUNX2, RTTN, PIK3C2B, UFSP2, SH3RF2, PAK3, LTBP2, METRNL, PTPRR, TOMM34, TSPOAP1, MT1E, TNIK, AEBP1, SLC12A6, PDGFRB, ZNF445, ARHGAP32, AP3M1, INSR, PHGDH, MGA, TBC1D19, GSDMD, KIF18B, TIMELESS, ALG14, GLIS3, SAPCD2, MDFI, DAPK1, ABCC6, SLC12A8, GEN1, LETM2, DPAGT1, EIF5AL1, SORT1, RGS10, MRPS18C, NMNAT2, ZNF154, GGT5, KRTAP2-3, FIG4, IGDCC4, SAC3D1, RNF157, SLC25A29, AUTS2, COL1A2, ZSWIM8, GRIN2D, ARHGAP24, AFF3, WDR90, PYROXD2, GAS2L3, MACROH2A2, PGAP2, SAMD14, NAT14, GPATCH2L, ASPM, BLTP3A, TMEM35A, SHMT1, SORCS2, PATZ1, SLC1A1, FANCD2, SMCR8, CELSR3, PCDH18, COA4, PTPRN2, SERPINB8, C1orf94, CNOT6L, LMNB1, MAN1C1, CAMK1D, CREB3L1, MAFF, TENM3, SPRY4, SRCAP, TLN1, ADAMTS7, MMP15, UBXN7, GPR162, MEIS3, PRNP, FOXRED2, GPX7, KIRREL1, CFH, RIPK2, TRIM56, GALNT15, ABCA5, DACT1, CRISPLD1, ZNF292, ZNF48, C14orf132, SYT15, ZNF609, ARHGAP33, BRD3, CHD8, HTRA3, PRDX1, EPCAM, TRANK1, ABCA2, PTGER4, ADA2, PSRC1, TMEM119, PTPN23, GYG2, PCOLCE2, CENPF, DST, ADGRG6, SULF2, SLC6A16, RPL21, CD37, NDUFB9, MTCL1, TRAF1, TTLL3, PITPNM2, DDIT4, VPS13D, NT5DC3, BNC2, FBLN5, RUNX3, SSH1, GLRX3, FBRS, GRB14, CAMKMT, RNF181, SAFB2, BRIP1, PLD1, FGF1, PGGHG, CDH6, ARID2, STK32B, EMILIN1, TPCN1, ADARB1, SERPINH1, TRAF5, CCDC69, PAN2, MDK, ZFAND6, B3GNT9, DNALI1, ITGA4, SOX4, ARPC3, SSC5D, SRRM2, NDUFS4, TMEM40, CLDN11, CDC25B, PLCE1, SZT2, SERF1B, FIGN, KDM6B, MTIF3, JKAMP, SYNE1, XXYLT1, KIF15, FKBP2, HHIP, SCG2, MMP19, ATP11A, MAD2L1BP, NME1, TMEM158, APOE, KCNJ12, CRAMP1, CAMK1G, TSPO, TRIM59, SAR1B, ARMH4, LAMA2, RAD54L, ZNF853, TMCO4, MRC2, LPP, MCTS1, INA, APAF1, ERG, ZKSCAN1, ZNF462, ZC3H4, RAMP1, TROAP, DCTN6, TUBA1C, PNMA8A, DYNC2H1, SUPT4H1, PDE6D, MEGF8, PHF2, VPS26C, DMRTA1, SLC2A13, MXRA5, COL18A1, TMEM140, IRS2, PASK, GPC2, BID, TTYH2, CLSTN3, GABRB1, RPF1, AMOT, UBR4, TRIM2, LTBP4, COL6A1, SEC23B, TLN2, MYOCD, NALCN, PLXND1, SHC3, FOXN3, ARID5B, EREG, ZNF865, MOCOS, THBS2, CLMN, ANK1, CDCA8, KIF14, NINL, PTGFRN, TRRAP, CD302, ATP6V1F, SERF1A, NUDT1, SPON2, ZFHX3, MYL12B, SCFD1, GLT8D2, ARHGAP35, EIF5A2, CELSR2, TCEAL1, PKDCC, PCDH10, BDKRB2, GLIPR1, ATP10A, HELZ, DIO2, DYNLRB1, TTC1, GLI2, CHD2, CDKN2C, IL1B, CPPED1, RPTOR, GALM, KREMEN1, GET1, DOP1B, ST6GAL2, ITGA1, GM2A, TGFB1, CORO2A, XKRX, TET3, TUBA1A, CBX5, CEMIP, SLC43A3, TAMALIN, ADGRA2, PCDH7, MANEA, PCGF1, GSTM1, MELTF, TCF4, PTCH1, HSPG2, KCNN4, CLSPN, SEMA4G, PHYKPL, NFATC4, CTHRC1

Column: 13238_2021_872_MOESM5_ESM.xlsx-WS_hMSCs-Unnamed_1
Caption: Supplementary file5 (XLSX 276 kb)
Genes (1237): DPYSL3, DLG5, CLCN4, RIPOR2, VANGL2, ARHGAP32, IL1B, HUWE1, KDM6B, COL6A3, SHMT1, GNG5, SZT2, PNP, STAM, NDRG4, PIP4K2C, NRK, FKBP2, MAB21L2, USP13, XXYLT1, SEC23B, MGA, VPS26C, EGFR, CREB3L1, HCFC1R1, NMNAT2, MDK, HERC1, ARMCX4, GSE1, MYBL2, CAMKMT, IDI1, C14orf132, TNRC6C, COL12A1, RAMP1, ETHE1, ZMIZ1, CEP295, GCN1, MEX3B, KIAA1549, LYPD6, COL4A2, ITPR3, MXRA8, TSG101, SHROOM4, PCNX3, RALB, TTYH3, LRP4, GGT5, NFIC, DYNC1H1, KIF20B, ASB14, SMARCA4, ADARB1, PDGFRB, CROCC, MRPL35, WDR27, CACNG7, RAB11A, BDH1, NSD1, ARRB1, FOXN3, SLC27A5, MYEOV, GIPC3, AGRN, TMEM140, POM121C, CLSTN3, PIK3C2B, SLC40A1, JKAMP, SNX6, CORO2A, ATP6V1F, ATP6V1D, VCAN, ZNF518A, NICN1, NLRX1, FBLN7, SP110, PTPRR, GPRC5A, TRPV2, CHD2, CSGALNACT1, SHANK3, SCG2, KIF14, NME1, CA8, IGFBP3, SSC5D, CDC25B, CBL, ERG28, VASH1, ADAMTS10, GSDMD, GOLGA3, PIDD1, CTHRC1, PTCH1, WDR90, MAD2L1BP, ESPL1, ARAP3, COL4A1, NFATC4, TMEM108, NLGN2, CTSZ, TSPO, ABTB3, RHOA, PPP1R7, OBSL1, SRCAP, NAV1, DENND5B, ALDH1L2, IQSEC1, MYCBP2, SPON2, SMC1A, RERE, ID2, FIGN, NDUFS4, COQ10B, NT5DC3, KRT34, ADAMTS7, NID1, FLNB, CD37, CAMK1D, MOXD1, TRIM2, SULT1C4, KIF26B, C1orf94, ADAMTS18, SERPINE2, SAT1, TUBA3D, DSP, RFX7, PDE3A, GPATCH2L, ACTG2, DCHS1, BID, ABCC1, BPTF, ARHGAP33, RPF2, NTN4, AEBP1, CHD8, MYLK2, AEBP2, MICAL3, ORC1, MKI67, SYT15, RPF1, DAD1, ZBTB40, GABRQ, SIK1, TCN2, ZC3H4, HERC2, LCN9, BRD3, MAGEB17, G0S2, ADGRL4, FBN2, CMTM4, ZNF609, YAF2, PCDHGB4, RNF181, TNS3, STK17A, GALM, TNIK, ADGRG6, FAM111A, TEP1, ARMH4, GSTM1, PKNOX2, TIMELESS, MT1E, APOE, ANKRD28, NAT14, SH2B3, SATB1, AIMP2, CRISPLD1, TCP11, CHSY3, JRK, KREMEN1, ITGA1, GABRA5, CHRDL1, SLC25A29, H2AC6, MLLT1, RGS5, GLIS2, TSLIG1, RPL21, IGBP1, LMNB2, TCEA3, HTT, QPRT, LAMA5, SETD1B, TYMS, DENND2B, KCNC4, SAR1B, ATXN2L, NBEAL2, ATP6V1E1, CAP1, COL1A1, PRKCA, SKIL, MACIR, SLC7A14, AP3M1, CEMIP, SHROOM3, JADE1, IL17RD, NQO1, KIF11, RPS6KA2, UGGT1, ARL10, CAMK1G, B3GALT5, RTTN, GALNT15, TRIML2, OPLAH, ADAMTS14, EMP2, ANKRD36B, KLF10, SMC4, FBRSL1, ID4, CXCL12, ARPC3, PDE6D, MTR, PHF2, GAL3ST4, WNT16, SPRY1, UTRN, CAND2, TOX2, ADGRA2, PRAG1, SNAI1, ATM, GTF2A2, CLSTN2, SERPINH1, ZNF780B, CDKN1C, RPS26, HOMER2, REEP5, UBE2L6, PBX1, ASPM, DST, MT2A, CD82, SERTAD4, SAFB2, PAPPA, CREB3L2, SRRM2, NACAD, NOVA1, ATG4A, MRC2, TNRC18, OLFML2A, GABPB1, PARVB, LMTK2, DNASE1L1, GDF5, TUBA1C, XKR5, SUPT4H1, LETM2, CGNL1, AHDC1, BPGM, NDUFC2, SLC20A1, NFIX, CXCL1, MDFI, SLC16A7, AFF3, PLEC, CD248, GDF15, PARP9, FMR1, ATP10A, C14orf119, ADTRP, FIBIN, CLDN11, DAPK1, PCDHGA6, PKDCC, TMEM38A, ZNF292, ZBED3, MT-ND2, TSC22D3, FBN1, GOT1, PTPN23, OTUD3, TMEM200B, FASN, ZDBF2, SNU13, ZNF395, ADCY7, SEC16A, ADAMTS15, PNMA8A, NUDT1, CACNA1C, NDUFAF4, CASP3, ZNF608, GLIS3, PXDN, PDE10A, NDUFAB1, CCDC69, ULBP2, MME, PLEKHG4B, FBLN1, PRDX1, ST6GAL2, C5orf46, NUMA1, TTN, MACROH2A2, LAMA2, PLCE1, VAMP3, PARP14, TTYH2, MXRA5, MTHFR, MATN3, PRNP, QSER1, ARPC2, YLPM1, NTNG1, TSPOAP1, RARRES1, CD302, MAP3K7CL, GLRX, MT-CO2, CSF1, BCORL1, SH3TC2, TACC3, HUS1, CHD6, MEGF8, EPCAM, KSR1, ZFAND2A, GLIPR1, BLTP3A, ARSI, SRP14, AMPD3, KIF18B, SLC12A8, PRDM8, CHCHD4, RBM43, NCAPD2, ARNT2, TAF7, ZNG1F, PRXL2A, PLAT, MMP15, ERRFI1, MXD3, ZNF106, GET1, EFHB, SCARA3, NFASC, GDF6, TENM3, ANOS1, SPINT1, ARID1B, CACNG8, H2BC12, AJUBA, THBS2, ABCC6, TNRC6B, SETBP1, DDX10, PTK7, ADRB2, TIMM8A, TRPC1, CXCL8, EFS, TCTA, SLC2A13, ESCO2, PIKFYVE, SLC4A4, MT-CYB, LRIG3, CELSR1, CD9, ABCA2, IGFBP5, METRNL, LAMTOR3, CYP27B1, TCF4, RPS15, MCAM, PTGS2, GARIN1B, PTPN14, PIF1, DPAGT1, GABARAP, ZNF618, CD44, NCOR2, PATZ1, MTMR4, SORCS2, GBP1, COL18A1, FANCA, PASK, SLC4A3, ZFHX4, CC2D2A, PSEN1, GPAM, VPS13C, BLZF1, GXYLT2, TRAF5, CELSR2, LENG9, NIFK, GLRX3, KIF18A, ADAMTS12, ARHGAP11A, PEAK1, POPDC3, DNMT3A, PLAUR, ITGA4, GRB14, PPP1R3C, RAD54L, COL27A1, KAZALD1, CAPZA1, MTIF3, ABCA5, MSMO1, GRIA3, SBDS, EP300, STK3, MN1, PER3, PHC1, SUCLG1, KRT80, SEMA5A, CLCN5, MEGF6, LRRK1, VIPR1, CALY, CREBBP, FAM53B, TUBA1A, TTC1, CASP4, LYST, FIG4, ATP8B1, ZFP36L2, MYOZ3, UBN2, PIGU, DACT1, CYTH1, IMP3, HECTD4, TMEM119, TENM4, MRPS18C, TET3, RSU1, GPHRB, UBN1, PTGIR, GLI2, BABAM2, TSTD3P, ARTN, HMGB2, TIMP1, HMCN1, CYSTM1, STAC, ARID5B, MAN1C1, TTC39B, PODXL, FOXK1, ZNF121, COA4, PRPF40B, POLR1G, GOLGB1, C1QTNF6, UBE2N, USP34, RBPMS2, NOMO2, SLC37A2, TFDP2, KCND1, ZBTB37, TUB, TNS2, UBR4, TRIM14, SLC7A5, FRMPD4, EEF2K, PROSER2, CCNQ, SLC1A1, IKBKG, KMT2D, ZSWIM8, PITPNM2, NUAK1, HELLS, CDH4, MOB4, NHLRC3, STK32B, SERF1A, MITF, SEMA6C, SKP1, DPH3, DDI2, PTGER4, ATP6V0E1, PGAP1, WDR81, MACF1, EP400, PSD4, TUBB2B, XKRX, YPEL2, COL5A1, LPAR4, ABHD5, NDN, SPECC1, P4HA3, ZBTB39, TXN, TPCN1, SLC7A2, LPAR1, IQGAP3, TMEM35A, RUNX2, USP9X, PNO1, STK11IP, ALG14, EMP1, FBRS, THBS1, FLNA, TNS1, CEBPD, SPRY4, SC5D, MYL12B, TOMM34, MAP2K6, BTN3A2, TXNDC9, STARD9, IGF2R, SEMA6B, TRRAP, TRAPPC1, DSG2, GYG2, METTL9, ZNHIT1, GABRB1, RGS12, POLR3C, MBP, TRANK1, POLQ, ZC3HAV1, FOXM1, HELZ, ADAM12, EREG, CPPED1, VPS13D, CCSAP, ANGPTL4, TWIST1, HBEGF, SLC27A3, PRR12, RUNX3, PTHLH, MTCL1, TRIB1, ITGA11, SOX11, TRAF1, SLC6A15, XYLT1, NPTXR, ANAPC10, PTPRE, EIF4G1, CCZ1B, ZNF621, TGFBR1, HHIPL1, MAK16, IFIT1, EIF5A2, DDIT4, POLR1A, RAB9A, MSX2, ITGA10, H4C15, KRTAP2-3, TMEM132B, PTPRB, SIPA1L2, HHIP, YPEL5, LRP5, SPEN, C10orf67, SERF1B, ENPP1, SORT1, LMOD1, MIS18A, CBFA2T2, PLIN2, RNF213, SAMD11, DNALI1, PCGF1, NPR3, AHNAK, TSKU, POLR2K, EBPL, BPI, ITPR2, ZNF462, PLXND1, ADAMTS6, SAC3D1, JMY, BDH2, IGDCC4, SLFN11, AKAP6, CNOT6L, KRTAP1-5, B3GNT9, BTN3A1, HEG1, ACYP2, THAP1, UFSP2, EIF5AL1, IQCK, COL11A1, AMOT, ZFHX3, FAM234A, BLTP1, TANC2, HSPA12A, DOT1L, PAG1, NAV2, NLRC5, MEST, MAFF, CREB5, PRSS12, IRS2, REV3L, NTAN1, PTGS1, KCNK3, SLC1A4, POU2F1, TAF15, PHC3, SLC43A3, IFITM1, PIMREG, FAM43A, ZNF154, SEC11C, PDLIM1, GNB3, SLCO3A1, TSC22D2, TICRR, RGPD5, RPL39L, RAVER1, FOXS1, SYNE1, HSPA8, PFAS, LTBP4, PLXDC1, ZNF513, PARP3, PPP1R3G, RALGAPA2, SMCR8, RPS18, CYP1B1, PHGDH, CCDC68, ANK3, TMEM156, TAMALIN, BNC2, CKB, ARHGAP35, MCTS1, ANGPT2, KALRN, RHOB, FDFT1, SLC25A20, CIT, KCNJ12, PDCD1LG2, ACKR3, CEP250, DYNC2H1, RPTOR, OLFML1, KRTAP4-7, TLN2, HELZ2, TENM2, AP5B1, TCF7L1, MT-CO3, ZCCHC14, ARHGEF19, PTGFRN, AFDN, PDE7B, ENGASE, INCENP, PCDHGC3, SULF1, FBXL17, CDT1, PCOLCE2, SLITRK5, SCG5, ZKSCAN1, ACSS2, DBF4B, NNMT, SAMD14, GINS4, SH3RF2, SORL1, GAS1, PLPP4, ZNF48, ATP7B, SSU72, MFAP5, PSD, TRIM56, MGST1, SERPINB2, RAB27B, PERP, SH3RF3, WHRN, TRERF1, TET2, LPXN, OPCML, ARHGAP24, TMEM179B, N4BP2, RGS10, CHD3, CAMKK1, FBXL2, CDKN2C, FANCD2, CCDC39, URB1, FN3K, GALNT2, NDUFB9, SARDH, PKD1L1, NBEAL1, EPAS1, ANXA1, GEN1, ARID1A, ASF1B, SERPINB7, RGPD1, YIPF1, BRCA2, MRPL42, STX1A, LRP1, PTPRN2, NRP2, MBD6, DYNLT3, SMG1, TMEM158, NCKAP5, DUSP5, CASP8AP2, AKAP9, AGO1, PCDH18, MTCL2, PTPRF, NEK9, RPL17, KCNN4, UBLCP1, SYNE3, PRRC2B, RGS4, SOX12, AGTR1, HSPG2, PCDH10, MNT, CHST14, EMILIN1, WDR62, MID1, ASS1, BCL9L, MOCOS, GPX7, CRAMP1, APAF1, CLSPN, KLHL24, DTX3L, ALMS1, PURB, SDC3, NIN, ERG, DAAM2, TRNP1, STC1, SLC12A6, TRIM59, DOP1B, TRIM62, UBXN7, ABCA1, MT-ATP8, TCEAL1, SPANXC, GLI1, TMEM40, CDCP1, CMTM7, ANK1, FOXRED2, SIK2, TIGD1, S100A16, SPANXD, RWDD3, SOX4, ZNF853, IGF1R, CLIP2, MYOCD, ING2, ID1, DUSP6, ADM2, CDC42, TTC28, MEIS3, ZNF865, COL8A1, SCFD1, SALL2, BRIX1, CHST11, BRIP1, IFITM3, IL1R1, PRRT2, ANAPC13, GADD45G, RCN3, EIF4E, MRPL15, AKAP13, COL6A1, FRMD4B, SLC6A9, HNRNPD, SH3KBP1, DENND11, CENPF, NALCN, RARB, PKMYT1, NKIRAS1, EFEMP1, ARID2, DIO2, PKD1, IL18BP, KIF15, CRADD, IRAG1, LITAF, CAD, MYH10, OSR1, ODC1, RRBP1, CETN2, COL5A2, H6PD, CDCA8, GPC2, GLT8D2, PPFIA4, LAMC2, FKBP1A, PSRC1, KRTAP4-9, THAP6, TLN1, KIRREL1, MOK, GPR162, BCL10, TGFB1, SEMA4G, XRN1, MYO18A, COL7A1, AUTS2, AGL, NYNRIN, PTN, H1-10, COMMD6, CYTL1, ZNF516, ZNF594, ACOT7, EEF1A2, CELSR3, SAPCD2, ZNF445, FARSB, SHC3, GAS2L3, MANEA, PCDH7, PDGFD, TIMM23, SLX9, CENPA, PCBP3, TNC, LTBP2, ATP11A, MTHFD2L, TLL2, DMRTA1, LSM11, DCLK1, CERS5, USP24, LMNB1, BCL2A1, KIF13B, GRIN2D, NKX3-1, CPQ, TTLL3, SLC35E4, FGF1, MEX3A, KNL1, RBM18, FAT4, BDKRB2, HIRIP3, MT-CO1, TTBK2, TIAM1, PAN2, LIPE, PAK3, PHYKPL, MMP19, MYBL1, ZFYVE26, TMSB15A, TROAP, SERPINB8, PFDN4, LPP, CSPG4, KMT2A, BCL3, ZNF469, INA, TOP2A, HTRA3, SULF2, CPM, CENPE, LCMT1, UBE2E1, SARM1, PKIB, MLXIP, EIF3M, CORO2B, HCFC1, DEPDC1, MELTF, ADA2, CBX5, RIOK1, PRKDC, SSH1, C1RL, MVB12B, ADGRL1, NUMB, PPCDC, SACK1D, ERN1, PIM1, SLC9A7, POLR2A, GOLGA6L9, CIC, CCDC71L, GNAO1, NINL, ABRACL, CNOT12, MYH9, CLIC4, DCTN6, UBC, AURKB, IGFBP2, BICRA, THAP11, JDP2, ZNF142, SPTBN2, ARHGAP31, AKAP5, COL5A3, SH2D5, LIG1, NEK10, TET1, PFDN1, IFIT2, CDCA5, PPP6C, TMCO4, PABPN1, DHRS3, DYNLRB1, PGGHG, SF3A2, RNF157, TBC1D19, TLE3, CACNA1A, NHSL3, ZNF785, INSR, PIEZO2, PCNT, EEPD1, CLMN, PMAIP1, ROBO1, TULP4, PYROXD2, SYNE2, ZFAND6, NRG1, GM2A, STK33, IRAK2, BOD1L1, MMP1, COL16A1, FXN, SFXN5, PGAP2, NOTCH1, DCP2, NOTCH3, BRWD3, FAT1, BCAM, PIEZO1, CDH6, EPSTI1, GTSE1, RIPK2, ITPKB, CFH, PLD1, PGF, KBTBD6, FBLN5, DRP2, COL1A2, EPHA5, SLC6A16, COL3A1, RBM33, EVC, CCDC8, IFT172, TIPE1, PLP2, GOLIM4, FHOD3, MDN1, COX16, PPARA

Column: 13238_2021_872_MOESM5_ESM.xlsx-HGPS_hMSCs-Table_S4_Differentially_expressed_genes_in_GA-treated_HGPS_hMSCs_compared_to_vehicle_control
Caption: Supplementary file5 (XLSX 276 kb)
Genes (334): SGK1, PMP22, CRISPLD1, PARP8, FOLR3, PIN4, SYNJ1, GALC, TMEM119, SPECC1, ARRDC4, TAGLN2, PIK3IP1, TRAF5, PPP1R14A, LIMS2, PARP14, CDC25B, PLXDC1, BICC1, MYLK, GDF5, ZNF853, SUGCT, SAMD9L, SERPINB9, HMCN1, DPCD, VKORC1, PPCDC, CPQ, WRN, NYNRIN, BEND5, CYP1B1, KRT19, ARLN, AHR, MMP24, MNMIP1, CCDC74B, PANX2, PLP1, HDHD5, DOCK11, SLC43A2, PARVB, EIF4EBP1, STYK1, SIM2, PLAAT3, NUDT22, ANKRD10, LUM, GASK1B, CFH, WNK4, SLC7A11, POSTN, IFIT1, P4HA2, ROR1, NDUFA2, SEMA5A, NFASC, KRT10, G0S2, CD109, MYO10, DENND6B, GALNT3, CCDC124, MOSPD3, ADGRA3, SIVA1, B3GNT4, ZBTB26, PDE4A, TCEA3, ATOH8, FZD6, CPXM1, HSPA8, ADA2, KCTD16, UBA7, AGTR1, FOXS1, TRANK1, PLAT, HTR1D, COL16A1, BEX1, CNTN3, PODXL2, DNAJC6, MFAP4, STRIP2, LPXN, MDK, CTSZ, LSM7, COL12A1, COL3A1, HSPH1, PLSCR1, A4GALT, PLSCR4, PIK3CB, DNER, SLC12A8, DDT, BTG2, ITGA11, CCDC126, CSMD2, JOSD2, BBC3, ZC3HAV1, TRIB3, HTRA3, HILPDA, PITX1, CPNE7, ZSCAN20, MYLIP, COX8A, EDN1, MRPS30, KCTD11, REX1BD, MCRIP1, COL25A1, RANBP17, SYTL3, H4C8, FAM43A, ADAMTS5, CCDC69, DDX60, COX6A1, IL18, MANEA, NICOL1, ENO2, NDN, PDGFA, ATP2B1, SCLT1, ACADVL, BTN3A2, APRT, PLA2R1, GYG2, MMP1, GREM1, CNIH2, LRRK1, PSG5, CCL2, MGST1, SH3RF2, WDR36, ADGRG6, STAT5A, GULP1, MOCOS, TMEM141, SEC31B, SOCS2, ACER3, TMEM74B, ABHD3, MARCHF9, CEMIP, FBXO30, EREG, ENDOG, S100A10, SH2D4A, INO80E, H1-0, HSBP1L1, CORO2A, AKR1C1, SPINT1, ACSS3, ID2, MRPL12, APLN, SCIN, LMCD1, ENO1, MACIR, JAG2, ATP7A, BRWD3, RFPL4A, LDB2, ATE1, TPPP3, FAM162A, CTXN1, YPEL3, C2orf72, SSC4D, NDRG1, BNIP3, ADM, BMF, EPGN, PCDH7, IGDCC4, IGFBP3, FGF2, ORC5, VCAN, LCN9, SEMA7A, CCDC184, CERKL, STC1, FXN, SULF1, KCNS1, TFPI, EEF1A2, GTF2IRD2B, NTAQ1, NIPAL2, OLFML2B, DPYSL4, CLCA2, ZNF362, ITGB3, STX1B, RHOD, H2BC5, APOE, ITPR3, RPAP2, ABCA1, WBP1, VWA1, FBXO6, ANGPTL2, SLC6A15, FES, DARS2, SPON2, GALNT15, RAD50, OSR1, HSPA6, GPNMB, IFIT3, PGK1, SHISA2, CHN1, RGL1, CLMP, TIMELESS, GYS1, PCSK5, KIAA1614, SYNGR3, VCF2, EOGT, TMSB10, PSMA2, DCHS1, ST3GAL1, PARD3B, TPI1, UPP1, SERTAD4, NOG, FRMD5, SIRT1, FKBP2, MATCAP1, ELL, DYNLT3, DIO2, COLEC12, APOL6, IQGAP3, ANGPTL4, SVEP1, LAMA4, HECW2, NIBAN1, DOCK10, PCSK1N, SCG5, WDR54, RAB11FIP2, ADGRL2, UTRN, ADAM33, F2RL1, NRGN, FBLN5, MYC, PDZD4, SYTL2, MME, SLC25A13, CYP26B1, DHX57, COL5A3, NDUFAF4, CD55, KCNC3, MZT2A, STXBP6, AHRR, ARHGEF19, DUSP5, PAQR3, MEGF6, MTIF2, DTX3L, CYTL1, LAMA2, DUSP1, KLHL15, IDE, MOK, SCG2, NQO1, GALNT18, FBXL16, PARP4

Column: 13238_2021_872_MOESM5_ESM.xlsx-HGPS_hMSCs-Unnamed_1
Caption: Supplementary file5 (XLSX 276 kb)
Genes (335): CCDC126, LUM, MYO10, MMP1, COL16A1, PCSK1N, PLXDC1, ABHD3, ITGB3, NFASC, GYS1, ENO2, SLC43A2, CD55, ANGPTL4, FZD6, DOCK11, TMEM74B, CPXM1, ATP2B1, FAM43A, CD109, VCAN, CORO2A, P4HA2, COLEC12, FBLN5, EIF4EBP1, PARD3B, SIM2, ATP7A, SOCS2, DUSP1, APRT, GREM1, AKR1C1, JOSD2, PPCDC, CYP1B1, DARS2, ZNF362, ITPR3, KCTD16, FBXL16, CHN1, PLAT, SCG5, CCDC184, HSPA8, SLC6A15, CDC25B, PLP1, ENDOG, STYK1, WBP1, PLSCR1, S100A10, SEMA7A, TRAF5, BTN3A2, AHRR, SVEP1, PPP1R14A, GALC, SH2D4A, DPYSL4, ADA2, EEF1A2, PMP22, KCNS1, SH3RF2, TRIB3, HECW2, SPON2, MGST1, SERPINB9, HTR1D, PCDH7, F2RL1, MZT2A, PDZD4, PITX1, ELL, SEC31B, AGTR1, SIRT1, SLC25A13, STX1B, STRIP2, ACER3, SULF1, COL25A1, PODXL2, BEND5, MEGF6, CSMD2, IFIT1, IQGAP3, ACADVL, MYLK, HSBP1L1, APOL6, SEMA5A, SPECC1, DHX57, PDGFA, ROR1, LAMA2, GASK1B, NOG, EOGT, ITGA11, DDT, GULP1, UTRN, MMP24, CCL2, OLFML2B, BMF, TXNIP, BNIP3, ADM, DYNLT3, SYNJ1, RAB11FIP2, HILPDA, TMEM119, LPXN, TMEM141, MRPL12, DPCD, ST3GAL1, MOCOS, JAG2, GALNT3, SLC7A11, TIMELESS, FKBP2, ANGPTL2, SGK1, VCF2, A4GALT, COL3A1, CNIH2, CNTN3, PARP8, GALNT15, SCLT1, CCDC69, STAT5A, GALNT18, ENO1, AHR, IDE, DNAJC6, HSPH1, GTF2IRD2B, IFIT3, FBXO6, TMSB10, TPI1, FES, HTRA3, CYTL1, FRMD5, DUSP5, YPEL3, SYTL3, CPNE7, ZC3HAV1, BTG2, PLAAT3, MME, PANX2, NRGN, COX6A1, ADGRA3, MDK, FBXO30, MCRIP1, ARRDC4, TPPP3, DNER, WDR36, UBA7, PLSCR4, NQO1, H2BC5, SCIN, LCN9, MYC, PAQR3, MATCAP1, ZNF853, SYTL2, SAMD9L, ADGRL2, LRRK1, EDN1, LMCD1, FGF2, PSG5, FXN, SUGCT, NUDT22, CTSZ, FOLR3, H4C8, CLMP, RAD50, NICOL1, ARHGEF19, REX1BD, GDF5, DOCK10, NYNRIN, DENND6B, TFPI, TRANK1, WRN, G0S2, MRPS30, HDHD5, ADGRG6, HMCN1, PGK1, STXBP6, RGL1, DDX60, EPGN, B3GNT4, RANBP17, KCTD11, NDUFA2, KRT10, INO80E, CPQ, SERTAD4, CEMIP, CFH, APOE, COX8A, BRWD3, VKORC1, COL5A3, SSC4D, EREG, KIAA1614, PARVB, ATE1, GYG2, NDN, RPAP2, WNK4, SPINT1, UPP1, CCDC124, PSMA2, MACIR, CCDC74B, BBC3, KCNC3, PCSK5, COL12A1, CYP26B1, IL18, VWA1, H1-0, LAMA4, ZSCAN20, NIBAN1, ABCA1, PDE4A, NIPAL2, CLCA2, BEX1, MFAP4, BICC1, ANKRD10, PARP14, PLA2R1, CRISPLD1, MOSPD3, PIN4, HSPA6, DCHS1, SCG2, TCEA3, SHISA2, ACSS3, DIO2, ADAM33, MNMIP1, C2orf72, SIVA1, KLHL15, OSR1, MTIF2, DTX3L, MYLIP, TAGLN2, ATOH8, NDRG1, MOK, GPNMB, STC1, RHOD, ADAMTS5, CERKL, PIK3IP1, LIMS2, ZBTB26, WDR54, KRT19, SYNGR3, RFPL4A, LDB2, ARLN, APLN, POSTN, LSM7, NTAQ1, DCP1A, IGFBP3, ID2, MANEA, ORC5, FAM162A, FOXS1, SLC12A8, CTXN1, PARP4, IGDCC4, PIK3CB, NDUFAF4
